Paper: PMC8786836
Source: Rummagene, which extracts columns of genes from supplementary tables. Genes are given as human symbols even where the study used another organism, and not in the table's order.

Column: 41467_2022_28067_MOESM5_ESM.csv--Unnamed_9; 41467_2022_28067_MOESM6_ESM.csv--Unnamed_17
Caption: This identified pharyngeal derivatives including the thyroid, TECs, parathyroid, UBB, oropharynx, and esophagus (Fig. **2**)  Supplementary Dataset 2
Genes (12): TBL1XR1 C5 C12orf57 C2 C4A C6 SUPT20H C9 BBS9 C7 PLAC8 C3
